Paper: PMC13714787
Gene lists read by software from the paper's tables and supplementary files (Rummagene). Names were converted to human gene symbols, whatever the organism studied; row order is not kept.

Column: v1.xml-Table_1-Symbol
Genes (10): CXCL14 ADAMTS16 BCLAF1 BARHL2 E2F4 TRPC5 SORL1 CHD7 CD63 DNAJB1
